Paper: PMC3950952
Gene lists read by software from the paper's tables and supplementary files (Rummagene). Names were converted to human gene symbols, whatever the organism studied; row order is not kept.

Column: BMRI2014-154946.pdf-4-IgM_mg_L; 154946.f1.pdf-0-Unnamed_4
Caption: Table S1-1: Upregulation of differentially expressed genes in the spleen in group SP with FC ≥ 2 and Signal Density of Raw Data ≥ 100.Table S1-2: Downregulation of differentially expressed genes in the spleen in group SP with FC ≥ 2 and Signal Density of Raw Data ≥ 100.Table S2-1: Upregulation of differentially expressed genes in the spleen in group SE with FC ≥ 2 and Signal Density of Raw Data ≥ 100.Table S2-2: Downregulation of differentially expressed genes in the spleen in group SE with FC ≥ 2 and Signal Density of Raw Data ≥ 100.Table S3-1: Upregulation of differentially expressed genes in the spleen in group Poly(I:C) with FC ≥ 2 and Signal Density of Raw Data ≥ 100.Table S3-2: Downregulation of differentially expressed genes in the spleen in group Poly(I:C) with FC ≥ 2 and Signal Density of Raw Data ≥ 100.Table S4-1: Upregulation of differentially expressed genes in the caecum in group SP with FC ≥ 2 and Signal Density of Raw Data ≥ 100.Table S4-2: Downregulation of differentially expressed genes in the caecum in group SP with FC ≥ 2 and Signal Density of Raw Data ≥ 100.Table S5-1: Upregulation of differentially expressed genes in the caecum in group SE with FC ≥ 2 and Signal Density of Raw Data ≥ 100.Table S5-2: Downregulation of differentially expressed genes in the caecum in group SE with FC ≥ 2 and Signal Density of Raw Data ≥ 100.Table S6-1: Upregulation of differentially expressed genes in the caecum in group Poly(I:C) with FC ≥ 2 and Signal Density of Raw Data ≥ 100.Table S6-2: Downregulation of differentially expressed genes in the caecum in group Poly(I:C) with FC ≥ 2 and Signal Density of Raw Data ≥ 100.Table S7: qRT-PCR primers for 5 target genes.Table S8: Statistical description of the difference in the expression of genes in each group in the spleen.Table S9: Statistical description of the difference in the expression of genes in each group in the caecum  Click here for additional data file
Genes (11): SLCO1B3 MERTK RANGAP1 TPRN VAV2 CRYBG2 C3AR1 RAB32 ITM2C FREM1 TMEM140

Column: BMRI2014-154946.pdf-6-Gene_symbol
Genes (31): HEBP2 MYBL1 CISD1 TRHDE BAG2 ALDH1L2 OXTR PDLIM3 MAMDC2 ADGRG4 RIC3 TUB PSAP SCG5 COMP CENPF SLIT1 ACTC1 CLEC3B FHL2 GDF5 IFIT5 MOV10 OSR2 DGKB COL20A1 GLP1R SYNPR ANLN HOXD11 KLHDC8A

Column: BMRI2014-154946.pdf-7-Gene_symbol
Genes (5): CILP CD72 PARP14 PLBD1 MOG

Column: 154946.f1.pdf-1-Unnamed_5
Genes (21): LPL TFPI ATP1A1 TNIP2 TGFB3 TAGLN CIRBP RGS4 ST3GAL3 CAVIN1 ACKR3 G0S2 CTSD SPRY1 MAFF COL6A3 ENOPH1 CA5B SEC14L2 PDLIM4 ACTA2

Column: 154946.f1.pdf-2-Unnamed_1
Genes (10): WSCD2 MPZL3 CXADR REG4 CREB3L3 TMEM192 NFYA SELENOP RIMS2 KCNJ8

Column: 154946.f1.pdf-3-Unnamed_5
Genes (20): VPREB3 MACF1 MIS12 CA5B UTS2B CKAP4 CNST RASL11B COL4A1 ACTA2 ZC2HC1A FIBIN APC2 SLC23A1 MAP7D1 SCAF8 ANO1 CHD7 COL22A1 AMOT

Column: 154946.f1.pdf-4-SOUL
Genes (22): SACS C3AR1 CTSS PTPRF CHTF18 SDHA TLR6 KREMEN1 PLBD1 MYBL1 VPS50 F2RL1 GCH1 TMEM140 CDKN2A ARL10 TRPS1 MOG STX12 SLBP SLC23A1 GRIA3

Column: 154946.f1.pdf-5-LOC771069
Genes (18): COMP BAG2 SCG5 ACTC1 LYG2 CLEC3B NPL KLHDC8A ANLN PLBD1 FHL2 PDLIM3 CISD1 CENPF PLCXD1 HOXD11 HMOX1 MAMDC2

Column: 154946.f1.pdf-6-MYBL1
Genes (18): TUB PARP14 GLP1R TRHDE PSAP DGKB IFIT5 COL20A1 SLIT1 GDF5 MOV10 HEBP2 ALDH1L2 RIC3 SYNPR OXTR ADGRG4 OSR2

Column: 154946.f1.pdf-7-PLBD1
Genes (19): SLC18A3 LINGO2 HEBP2 RASL11B PPP1R14C CILP SEBOX NCF1 SLC13A2 PDE9A RGS5 HOXD11 NSF MT4 SLC5A9 MOG CD72 ABHD6 SLC31A2

Column: 154946.f1.pdf-8-CLIC2
Genes (13): C3AR1 FCN2 GSDMA FAP ADAP2 TLR4 PSAP C1QA CNRIP1 FERMT1 DNASE2B CTSH ITGB2

Column: 154946.f1.pdf-9-Unnamed_4
Genes (10): MYBL1 NFKBIZ STAT1 CTSC P2RX7 SOCS2 IFIT5 SULT1C3 MOV10 ANLN

Column: 154946.f1.pdf-10-ARL10
Genes (8): STAT1 COL17A1 PARP14 SAMD9L PLCXD1 EPSTI1 TMEM140 CRTAM
